Paper: PMC13633243 (part 3 of 4)
Gene lists read by software from the paper's tables and supplementary files (Rummagene). Names were converted to human gene symbols, whatever the organism studied; row order is not kept.

Column: 41467_2026_77903_MOESM20_ESM.xlsx-Sheet1-Unnamed_7
Genes (2131): ZC3H12C, TAF1A, ELFN1, CENPT, STX2, SLC6A12, CCNO, GARNL3, CCDC175, TRABD2B, ARID4A, PPA2, UPF2, POU3F3, ZNF425, ABHD11, CLIP3, ALDOC, WDR35, SEPTIN10, ZNF185, CBR4, P4HA3, ANKRD18A, FBXO34, CFAP77, CDC42BPG, MAML2, SRP54, ELP2, MBTD1, COBL, USP34, CEP126, EPB41L4B, ATXN10, PIK3CB, ADAMTS15, HELZ, ARID5B, RARS2, CACYBP, MCM2, DPP4, ZNF783, KCNJ3, ELOVL7, SLC37A1, COA1, PDGFC, HOXA6, PUM2, FKBP4, GULP1, FOXC1, NRK, SMYD4, ENOSF1, ZNF737, TC2N, STOX2, PDE4B, GPC4, CASD1, VEZT, CATSPERB, SYNRG, GTF2IRD2B, STX19, TET2, MBTPS1, MFF, FARS2, HOOK2, P3H2, CCDC198, CDON, VWA5A, PLEKHA7, METAP2, PLCH1, C19orf33, USPL1, TEX9, HKDC1, PRKRIP1, ZNF20, FGFBP1, SLC11A2, UBC, TENT2, TBCK, EDA, CCDC122, FOCAD, KIAA1328, ITCH, FAIM, CAMKMT, HOXC4, CLDN8, SCAMP4, CCN2, STYXL1, EVC2, IFT56, COL4A5, ANKUB1, BRCA1, DENND1C, GGT7, CFAP263, XPO1, ZNF721, ZHX2, TYW5, YAP1, SSX2IP, THUMPD2, ID1, CCDC148, SHPRH, CCDC14, FAM227B, NIPSNAP2, TTC17, STX17, PAPPA, RNMT, NPAS2, SHB, ATP2C1, CNIH3, H2BC21, RBP1, KCNB2, SCNN1A, ANKS3, ZNF197, SYMPK, PLOD2, ZNF254, USP49, TMPRSS13, FAM135A, EXOC4, CFAP210, SPDYE1, ZNF875, FGD4, TYW1B, PRRG1, GUCY1B1, EFEMP1, CETN3, UBTD1, ADAMTS9, ITGB8, DRAM1, ZNF69, D2HGDH, SLC48A1, H4C8, ENPP5, ATP8B4, COL4A4, KLF5, OSBPL3, PPP1R3C, TTC14, PARD3B, SLC37A4, FHOD3, AGR3, FZD2, ALG13, TRAPPC12, TBXAS1, EPB41L3, CORIN, ATAD2B, VMP1, ZNF736, NRIP1, SAMD1, MFSD6L, OGA, VPS13B, ACHE, RFXAP, CDS1, CNGA1, SLC39A10, SMAD3, MTERF2, IKZF2, ANP32E, H2BC6, KANTR, BCO1, QPCT, GPD2, ATP13A4, DNAI1, TRO, LPCAT2, CFAP69, PARP4, BBS4, ZCCHC7, H2AC15, SEMA4D, KDM4B, TMEM209, MOK, HSPD1, BCL7C, MAP3K5, NCS1, AFF1, SLC16A9, DSTN, LPIN1, INTS10, MACROH2A2, MYRIP, FBXL20, KIF9, AVL9, CCDC66, RAC3, PCM1, BICC1, KLRG2, GPCPD1, PLXNB2, STON2, ARHGAP29, RBM47, PON2, CCDC125, PLLP, ARMH4, AP3B1, LRRC19, KCNJ15, ZNF888, ME1, VPS41, ZNF33B, SMARCE1, SPATA9, FTO, GMPR, SLC20A2, LRRC27, KRT7, VPS13A, CFAP90, TMEM98, BIN1, DHX9, CELSR2, PUM1, TSPAN12, RAB36, NSD3, AGRN, DENND4C, SRSF11, AGMAT, HSPH1, PLAG1, ZMYM2, TTC12, CFAP299, PRSS23, IFT54, FKTN, RSBN1L, MMP24OS, TNC, MDN1, BEX4, LZTS3, BMAL2, ATP11B, MAMDC2, NAA40, ARHGEF16, DPY19L3, PLEKHH2, NAA25, LHFPL5, PAPOLA, CNTN5, PC, GBE1, SLIT3, DHX15, TMEM267, NSUN7, VPS37D, SCAF11, USP43, MPZL3, UBE3D, CHN2, NINL, UNC79, ABO, ZNF823, SCAPER, ZNF334, ZBTB16, GPHRA, OFD1, DNAJC7, VWA8, RECQL5, WDR59, WIPF3, ATG2B, NUMB, ALMS1, CEP162, ZNF19, RBM6, SERAC1, SIRPA, SMAD6, TRIT1, ITGB3, GLYAT, TNIK, ITPR3, MLF1, H2BC18, RBM25, DNAI4, C1orf87, TLCD1, SPAG1, AK8, S100A13, MOB1B, RALGPS2, PREPL, CAAP1, ZNF763, XIAP, GCNT4, SIK3, LMO7, CDH3, PTGER2, PTPRS, CLU, ADAM10, MORN1, RPRD2, DLX3, MIOS, SUSD1, SFTA2, STRN3, DNM1, CEP95, DACT2, RPL4, C4orf36, AMMECR1, PARP3, ALKAL2, INTS3, SPATA17, EFS, ZNF587, FSIP2, NELFA, IRX1, CLHC1, TTC29, COBLL1, BCL7A, ZNF90, PLEKHG4B, TDO2, TCAIM, RALGPS1, ANKRD28, ZMIZ2, PPP1R42, PTPN9, TMEM38B, BTF3L4, ZNF429, ACTR3C, NMNAT3, ATR, BICDL2, PATJ, CLN6, GRIN2A, ULK4, MACC1, NOXA1, AK5, CFAP46, RNASET2, GRAMD2A, GMEB2, RASEF, ARHGEF38, ACP6, EVPL, CCL28, LGR4, PARD6B, CFAP144, CREG1, HSPA4, EPG5, SNX29, SPRING1, VAV2, SPATA7, DNM2, CHL1, PRKD1, GALK2, ZP3, IFT74, WAC, DCDC2, WDPCP, PLEKHH1, TPD52, MRC2, KMO, C6orf132, LRATD2, BRWD1, RAB3GAP1, H2AC6, OBSCN, HSPE1, BRAF, SOD3, MAPK4, PTPRU, PLAGL1, CXXC5, TULP4, GALNT10, NEK5, CCDC40, ENAH, ITGB3BP, RHOU, AGMO, CLDN1, COLEC10, HMGA2, MALT1, RBBP8, HMGN1, TTC3, CEACAM19, VWA3A, INVS, SLC9A7, FAT3, PROM1, WDR70, L2HGDH, VPS54, TRIP6, EFHC2, ZNF584, FREM2, JAG1, ZNF292, NUPR1, H1-2, ARHGEF28, PRKAA2, DNALI1, MAP7, PALS1, TP53, KMT2C, ZNF717, TAGLN3, WDR91, PDZK1IP1, TFAP2C, ODF2L, SLC12A8, KCND3, PGRMC1, HIVEP1, CATSPERE, NME7, ZNF730, AP4S1, ZNF44, HOXA7, TRHDE, HECTD4, MAOA, ZNF486, EHF, DSP, GTF2IRD1, TRAPPC11, HOXB9, ANKDD1B, IQUB, LRAT, CEP70, NME5, ETV1, CAPN5, PIH1D2, WNT7B, TXNDC8, DYNC2I1, UBAP2, WDR11, NRF1, LARP1B, MCTP2, AADAT, ELP3, ACVR1, ATG10, ITGB6, CLTRN, CUL5, ID2, SLC35F3, ABHD8, SHMT1, WDR5B, ERV3-1, EZR, SLC2A13, CHLSN, ARL4C, HOXB6, LRRC61, SPATS2L, PFKFB3, PUDP, LONRF2, NFXL1, METTL3, RSPH14, RNF207, SAMD11, EPN2, TNRC18, SAXO1, TAF1, NCK2, VSIG10, CIMIP6, IRX5, RCOR3, SKAP1, FAM169A, RAD17, RGP1, LAD1, ENC1, IMMP2L, ZBTB37, SRRM4, DDX31, SLC36A4, TOX3, ANKRD33B, SLC60A2, DNAI3, FSIP1, DPH6, AK7, COPG2, AJUBA, NBPF10, COL26A1, THOC1, DOCK3, CHD5, KIAA0319L, VCL, RERE, DNAH6, SGMS1, RAVER2, TNK1, PROSER3, KIF13B, TFCP2, TRIM2, ASTN1, RUFY2, TDRKH, IFT38, RALGAPA1, LRRC4C, PLEKHA1, NPHP1, TSHZ2, LOXL4, ANAPC4, MAPK8, MET, PPIL6, CABIN1, USO1, PAX2, ZNF682, CPSF6, PACRGL, GBA3, NEO1, RAB3B, TMEM79, TRIM24, TNFAIP8, CFAP251, CRB3, CENPV, PLPP4, CTNNA1, RAP1GAP2, FAM171A1, PTPRK, TMPRSS4, EML6, WSB1, HPSE, ZNF83, IMMP1L, SEPTIN11, FOXJ1, AASDH, KANK1, RORA, TACSTD2, ASXL3, BMF, ABCB1, CDKAL1, FAM171A2, LCP1, HUNK, BBS12, NID2, SESTD1, SDSL, DSCAML1, JADE1, KIF20B, SMARCC1, MST1, GPC3, BCL11A, CCSER1, CCND1, MICU2, SAMD15, ANKIB1, PKD2, LIAT1, PI4K2B, WDR17, MLLT10, DRC11, AGPS, ENO4, TNFRSF11B, HEXD, RAPGEF3, SHISA9, SLC15A1, ZNF627, ZNF707, LAMA5, BMPR1A, RHPN2, IRAK1BP1, SLC2A4RG, KCND2, UGT2A3, PKP2, HMGN2, MYO5B, RASSF7, FLVCR2, ABHD12, NEBL, SPTLC3, FIGN, POR, PRPSAP2, ATP10D, LSM14A, BEX3, SPATS2, DYNC2H1, ID3, RAB11FIP2, MPZL1, NCOR1, P2RY2, PRKDC, ALG1L2, CFAP61, NIBAN2, ORAI2, EVC, C1GALT1, KIZ, ASTL, LPCAT3, GLYR1, ZDHHC1, SCAI, JAZF1, MEST, CD24, OPHN1, PIBF1, KLHL29, PTGR2, OPRM1, ERRFI1, DRC3, PTBP3, BABAM2, LCOR, MTMR3, SCOC, UNC13D, THOC2, GFM2, RNF111, F3, FNDC3B, B9D1, MLLT3, CXCL13, SPX, R3HDM2, DNAH11, CTDSPL2, CDKL2, SLC16A1, COL14A1, UBXN11, PPME1, ATP13A3, MAL, BCL9, PTEN, ABCC3, PRSS22, ZNF556, TIMELESS, H3-3B, DNMBP, SCML2, SEC31A, SLC22A17, ASPH, LRP2, LDAH, TUFT1, H1-0, CCAR1, EYA1, DZIP1L, BCR, SETBP1, FUT9, RNF157, ZFYVE16, WRN, UPP2, DIAPH3, LIX1, CAPN1, DNAL1, SPATA6L, INTU, FBXO42, AKAP9, PELI2, SPEF2, MGLL, ZRANB3, ATF7IP, NCOA7, RC3H1, IARS1, TMEM232, EPHA7, HEXIM1, CBFB, CFAP119, IFT43, RIPK4, RAD51B, RNF180, DYNLRB1, LCA5L, ARMC9, HOXA3, FOXO3, NEDD9, SYNGR1, SPIDR, SPATA6, LRRK1, MAGI3, ZNF124, H2BC7, TSPOAP1, ZSWIM5, ERI3, RPP38, TMEM45A, WNT11, CDK19, CPE, KCTD1, CHST9, ZNF214, PPP1R13L, DMTF1, LRBA, BTBD2, ENPP3, OSBP, ABHD18, IFT81, ZBTB4, ACYP2, KCNJ16, MED14, LARP4B, STAP2, MYT1, KRT18, MARVELD3, PHIP, PHC3, RND3, MORN2, FRMD4A, WDR31, ERBB2, XPO6, ZNF611, CRYM, CSTPP1, METTL15, TIA1, NR4A1, DIS3L2, RNF149, UGT2B7, PSTPIP2, ANKAR, ZNF808, R3HDM1, FAM171B, SYDE2, SIM2, PAN3, FAM81B, ACBD6, STXBP5, CCDC191, PSPH, BSPRY, FGFR3, SLC25A36, SH3RF2, SH3RF1, ILDR2, FAM110B, GOSR1, USP11, RBL2, USP47, LYPLAL1, CNTN3, CARNMT1, NIPA1, CBLC, SPDYE21, KANSL1L, ADK, OSBPL10, DDX17, GABARAPL1, CD2AP, SPOCK2, KCNMB2, GRIP1, CCDC24, NUP62CL, EMX2, DCDC1, RABGAP1, DNAAF11, EPHA2, ACBD4, SESN3, MYO1D, ZNF816-ZNF321P, PTPRD, OXR1, BBOF1, C11orf58, ORC2, GRIK2, ZNF780B, BEX2, CFAP73, IGF1R, TRPC4AP, GDF7, ASAH1, KLHDC1, LYRM9, LRRTM2, LAMB1, PRKCQ, CRB1, PRDM10, PFKFB4, NFAT5, PIK3AP1, RIPOR2, STRN, TOGARAM1, SPRED1, SORCS1, USP40, APBA1, CAP2, GABRA2, ARMH3, HEXB, DYNC2LI1, SUFU, ADGRL3, CES1, L3MBTL4, SATB2, NTRK2, LUC7L3, ZNF609, CFAP300, CDH2, PURG, ANXA3, CAND1, TMEM245, REDIC1, PRPF40B, SLC16A10, AEBP1, XKR4, NOC2L, NBEA, C1orf210, RAB17, N4BP2L2, STMP1, EPS8L1, HSP90AA1, MRNIP, CARMIL1, ANKHD1-EIF4EBP3, MOB3B, HLCS, PTPN14, EHBP1, PIGS, GRAMD1C, BCAM, ATP6V1B2, PTCHD4, PKHD1, VGLL1, AKR1C3, CMSS1, SPIN1, CITED2, LGI2, NIPAL3, DOCK5, VSNL1, MYEF2, KRT19, AQP11, FGGY, HNMT, ENPEP, RICTOR, H2BC5, ARMC7, GLI3, CA1, PRIMA1, PHF21A, CLCF1, AKR1C1, ZFPM2, PTPRF, SPAG17, GTF2H2, H2BC26, PPIH, WFDC2, PHGDH, PARD3, MRE11, GCC2, PLEKHB1, PIGC, DDI2, OVOL1, EPHB2, ELF3, DCAF6, MIA2, PTAR1, MTF2, LAMC2, GUCY1A1, TARS3, GALNT7, COL5A1, ANKRD1, KIAA0825, DNAI7, LRIG2, RBKS, WDR43, SLC4A4, TIPIN, ZNF91, PHACTR1, SDC2, CLDN14, YTHDC1, SGIP1, SLC4A11, DDB2, SLC35F2, GRHL2, BNIP3L, PAAF1, SIRT3, SH2D3A, DNAJC22, TMEM163, BOD1L1, MBOAT2, RHOD, SCN9A, COL9A3, PXK, FBXW4, SLC41A2, PTPRJ, KCTD14, INTS4, BICRAL, TAOK3, NCOA2, DLG1, SYTL2, MAP4K5, WNT10A, TUB, ZBTB25, CCDC74A, TMEM67, HOXC8, GRB14, FOLH1, MCF2L, SOX6, FAM47E, ZSCAN20, TTC8, PDSS2, EXOC7, LLGL2, TENM3, NUBPL, SIM1, TMCC1, RAB3D, RREB1, TALDO1, MTSS1, CFAP45, ZNG1A, RASSF6, CFAP96, KRT8, TTLL5, CLASP1, PDGFA, ADCY10, ZNF565, GPATCH2, TNRC6A, TRAF5, SPMIP5, PRAG1, KIF21A, SAMTOR, ENOX2, BICD1, KTN1, RNASEH2B, SERPINH1, TMEM139, COL27A1, SLC25A42, FBXL13, SMYD2, APH1B, MYO9A, STK33, NPR3, DDX55, RASL11B, NBAS, TSEN2, COMMD10, HABP4, PNPLA7, EFCAB6, CCDC74B, NSD1, CABLES1, AHI1, CCDC110, HOXA2, LRRC37A3, DZIP3, ZBTB44, MED13L, LCLAT1, TAFA2, CFDP1, DOCK11, FBLIM1, CRMP1, SALL1, KIF24, CFD, SLC30A9, UNC5D, ERBB4, TRIM29, SPDYE3, KLHL14, ZNF579, FLRT3, AIG1, SRGAP3, PHLDB3, SLC16A14, MYOF, ABLIM1, UGGT2, FAF1, PPP6R2, PTPRT, KLHL32, NUAK2, ALG5, HIPK2, DENND6B, METTL27, PTPN3, ATOH8, NLK, MAST2, ZNF644, SLC1A1, SIL1, LNPEP, RSPH1, ZC3H7B, KDM4C, PLEKHA4, C5, TMEM169, ADRA1B, PUM3, ANKS6, ARHGAP24, SEL1L3, SUMF1, MINDY2, SEPSECS, CATIP, SEPTIN8, TNS3, ADGRV1, UNCX, RMDN2, HES4, IL17RB, PALM3, FBXL2, SULT2B1, PPP1R21, CRYAB, ZNF148, CFAP221, LDAF1, CPVL, HDHD3, PAPLN, KIF27, MAGI2, PRMT9, CLCN3, COL4A3, KIF12, PPHLN1, FER, ADIRF, ARMC3, ALPK2, PHYHIPL, MICAL3, TRMT112, TNFAIP2, MON2, HAAO, TATDN3, AOX1, IFT88, PPP3CC, ZNF846, RASGRP1, CLDN3, GPR160, KATNIP, PRPF3, MARK3, MAP3K13, SPTLC2, RNF144B, HPS4, ZNF251, CADM1, ACADL, PICALM, C5orf63, BAZ1B, TENM1, MAPK10, SLC6A13, CUX1, PLA2G4A, LAMC1, SSH2, MDM4, FHL2, CHD7, RHEX, LMLN, ZNF547, ARSB, TRMT10B, BCAS1, ST3GAL5, KCNH8, DHX29, XRN1, UNC13C, CEP72, PLS1, H2AC25, ZNF331, RGS6, LRRC75B, AP1G1, CHRNA7, CFAP184, COL9A2, USP54, ZFHX4, SMAD7, UBAP1, ANKRD54, ANAPC16, ZNF621, FAM149A, H2BC11, DIP2C, SERPINF2, H1-3, FUBP1, LRRC9, KCTD3, SMTNL2, EFCAB7, ZNF860, PTCD3, NF1, PLEKHA2, GALNT14, EFEMP2, CFAP70, ZRANB2, ANGPT2, TFB1M, WDR93, TASP1, ST3GAL6, ZNF117, SCRN1, RABL2A, RNF8, PPP2R2B, PLCD3, ZNF431, ESYT3, KLRD1, KLHDC10, H2BC8, ADNP, MAP3K1, HNF1B, POU5F1, FAM227A, ECHDC2, PRKCI, STAU2, N4BP2, GMDS, SPAG16, FZD6, SERTM1, CYP39A1, DCAF5, FRAS1, IGSF11, TCEAL9, NEK1, ZNF280D, SRC, SPON1, DRC4, DOK7, IQANK1, MGAT4A, ERMP1, CELSR1, ID4, SYNE4, DISP1, NOL4, FHIP1A, HOOK1, TBC1D19, TGFA, SLC25A27, GREB1L, GPX7, THSD7A, ADSS2, DCBLD2, SLC5A3, SMC5, RNF121, POGZ, ARHGEF10L, SUPT20H, EP300, DCBLD1, PHLDB1, GJB1, EPS8L2, PDXK, LRGUK, AIF1L, MAGED1, COL4A2, PPP1R14C, KATNBL1, PTBP2, SHLD2, TCERG1L, AGPAT5, PTPN13, MBD5, CTTNBP2, PRKCB, ARID3A, SENP6, AGBL4, AHNAK, HYDIN, CIMAP3, TRMT11, FNBP1L, CDC42SE2, HOXA11, TUT4, UBE2E3, LRRN3, PSPC1, CFAP54, TBL1XR1, SCMH1, ASB3, RGS9, AGO3, TRIM55, ZNF441, GFRA2, CDKL1, IFT122, AKR1C2, LRRC1, EDIL3, ABCA13, BIVM, BIRC6, GNE, CFAP53, SLFN13, SCIN, FAM20A, COL4A6, PERP, GOLGA8A, SPTSSB, SRSF12, TYRO3, RPS6KA6, LRRFIP2, ERP27, FHL1, AIFM2, ST7L, CBFA2T2, NECAB1, RSPH3, EGFR, GRIK1, AKT2, PTK7, ENGASE, ERCC6L2, SNX13, PRKAR2B, CABCOCO1, FAT1, MARCHF1, SPMIP4, GOLM2, DNAJC6, SGPL1, GPHN, SEMA3B, SRF, MRPS6, ARHGAP26, TLK2, ZC3HC1, GSTCD, VWA7, LRRC43, PDZD8, GK5, LEKR1, INTS8, SYK, ATF7IP2, PRUNE2, LARGE1, CHD3, USP25, NAT14, PPP1R15A, ORC3, ARSD, WDR19, NUDC, GLIS1, MDH1B, TNFRSF12A, ZYG11A, IREB2, ZNF618, NFX1, STAG2, TPK1, WWC1, MAP3K15, MTERF1, PHTF2, FHIT, TMEM132D, RASD1, CDR2, SLC9C1, SLC44A3, BAIAP2L2, HOXA5, CHST3, GRIK5, XRRA1, ZNF665, ANKRD31, SLTM, ZNF708, SMARCA4, WEE1, ACKR2, MLPH, RILPL1, HOXC6, BCL2L1, CLIC6, TNKS, ARHGAP10, ZDHHC14, STK31, DYM, RASSF2, SNX2, DHX57, ENOX1, TMEM192, SMAD9, DTWD2, RP1, SPPL3, CLDN4, HRH1, LIPC, ANO10, RAB19, PRKCZ, SLC44A5, TBC1D5, SCFD1, JHY, STMN1, AKAP5, CWH43, ARNT, ADGRA3, HIP1R, SENP2, TSPAN2, MCCC1, STX3, FNDC3A, BBX, HS6ST1, SPHK1, CLSTN1, TRIM66, PPFIBP1, LETM2, TOM1L1, RTN4IP1, HOXA10, CXADR, DMXL1, ITGA2, MBP, PIERCE1, MAML3, CLDN7, NBPF26, DCT, GTF2E2, FLRT1, CNKSR3, CSTB, CNTN4, THBS1, WDR20, SLC2A9, USH1C, SIPA1L3, NUP160, TBC1D16, RBM33, FOXJ3, EDN2, ZZZ3, KCNMA1, DYNC2I2, KANSL1, ALCAM, SEMA4B, ZNF592, SPNS2, EFCAB13, USP33, DENND1B, BCAS4, SLMAP, AK9, NLGN1, PCSK4, MARK2, PCLO, KBTBD11, FARP1, RRAS2, ABI2, SLC25A33, CEP63, CFAP126, GALNT11, CNDP2, SECISBP2, KAZN, CCDC91, FNBP4, RTN1, SYCE1L, LPXN, RASA3, SETD5, MLXIPL, LIPG, ZNF837, TMEM178A, CCN1, ANKRD13C, PPM1E, GCFC2, EMD, LAPTM4A, GVQW3, GLCCI1, ACMSD, PPP1R13B, OMG, RARG, PROSER2, SAXO2, PUS7, MARVELD1, DEPTOR, ATM, TNKS2, SCAND3, PM20D2, TTLL9, IL20RA, STRADB, RPAP2, E2F5, SNRNP70, WDFY3, LRRC34, BTRC, RAI14, H2BC4, GTF2I, GCNT3, PCNX2, DIXDC1, PAQR7, EPHA6, PKNOX2, ARID2, SCD5, SAMD12, C11orf52, HERC2, TMED8, H3C10, CEP290, VEPH1, ZNF703, ZNF727, SPG11, RAB11FIP1, CTDSPL, NPTN, ESR2, PKN2, S100A14, MMP24, UGT8, MSN, CYP1B1, PPM1H, HMGB2, RHOBTB3, RAD9A, STRBP, TFDP2, GPR143, EPB41L1, TBL1X, DENND3, NEK10, RAI2, NUP58, ZNF507, PECR, ODC1, TPST1, PIGL, CD200, BTBD7, POU6F2, EAPP, GTF3C1, WDR73, KIRREL1, ARG2, ANKMY2, MYO10, PTPRA, IGF2BP2, INAVA, SYT10, EIPR1, FOXP2, PAWR, RASA2, NAPSA, RASAL1, FRMD3, SLC35F5, TTC39A, POMC, EPHB1, IGFBP2, SPOPL, SLC25A23, MIGA1, NEMF, MAK, RGL3, C1RL, MCOLN3, RBPMS, H2AC8, TRMT44, PSD4, TNNC1, ENTPD3, PDZK1, TTC21B, KIAA0753, KIAA1958, ALDH1A2, XPNPEP3, ZNF433, DNAJC16, PLXNA4, RSRC1, ZNF821, MCCC2, VAMP2, SHANK2, TSGA10, ENSA, RPGRIP1L, THADA, DHRSX, SLC27A2, RPS6KA1, RETREG1, FANK1, TPM1, ARHGEF35, TASOR, DHCR24, DNAH9, PCBD2, SUGCT, TMEM131, SNRK, ZHX3, FBXL16, CCT4, KIFC3, DEAF1, RELCH, KCP, EPCAM, IQCK, BTBD8, PLEK2, PLXNA3, GIGYF2, PARP8, HOXB2, ALG8, ELP4, CCDC57, C3, CHRM5, DARS1, H2BC9, H1-4, SLC15A2, ATAD5, CCDC160, GPR173, BCAS3, NCOR2, ADAMTS3, PPP1R9A, SERINC5, SOX9, FAM110C, PNISR, COL8A1, EPHA1, FAAH2, PDE9A, CRIM1, CETN2, DAPK3, LMAN2L, NOTCH2, GNGT1, FGFR2, CBX5, TCTN1, POF1B, SERTAD4, FRMPD4, CFAP91, CDK13, DSC2, DENND2A, GPRC5C, RIC3, CAT, BMP7, NDUFAF2, CEP89, HCFC1R1, MLH3, ZNF827, PEX3, EREG, GRM5, EFHC1, HOXA9, NEK11, LRATD1, POU2F1, MTCL2, GRB7, CACNA2D3, EBF4, U2SURP, NAPEPLD, HOMER1, YIPF4, TBC1D4, DCLK1, NDUFAF6, RAB3IP, MYH14, HSPA12A, FBXO17, GLIS3, TMX4, ADGRG6, APAF1, GPATCH8, SCAF8, SLC25A45, MTHFD2L, SLC44A4, HSPE1-MOB4, MAN1A2, CLEC4E, C11orf65, DNAAF1, GAREM1, MTMR1, NTM, C8orf34, MGA, SCCPDH, LBR, NIPBL, ALG14, KLHL13, GPNMB, MKRN2OS, OSGIN2, VWDE, EFHB, CERCAM, ERBB3, XPO4, OXSR1, MECOM, MALRD1, DMKN, HOXB8, MITF, CTF1, TDRD3, GPX3, LRRIQ1, KIF6, MRTFB, COL10A1, H4C5, ATXN7L1, ADGRF1, VPS13C, OCLN, RPS27L, ORC4, WWC2, COL4A1, HACL1, RFX7, MAP3K21, HPS5, DCTD, PPDPF, TTC22, PTGES3, DNAH12, AVPI1, BNC2, C10orf67, MTMR10, TRPV1, LRRK2, SH3YL1, VTCN1, SEMA4A, TMCO4, DNAH7, ZNF891, LHFPL2, CDH22, SNTB1, SPEN, DZANK1, TRAPPC9, PAX8, ANO9, KCNC3, S100A1, ADCY9, MPRIP, ABCC4, BCL2, SLC16A5, ACACA, SIMC1, CIRBP, DAPK1, IGSF9B, LHFPL3, SMOC2, HOXB3, GRID2IP, DNAH14, TEFM, GBF1, PLEKHG3, IRX3, COG5, TAF3, ACSS2, STK32B, GAL3ST3, NTN4, CPLANE1, MNS1, KCNK5, MTREX, C9orf72, GPR180, FAM3C, ERBIN, TTC39C, SCARA3, WDR90, DEGS2, TRMT13, KCTD11, LNP1, POFUT3, DCAKD, MEGF9, FANCC, MAPK15, RNF128, DRC10, BCKDHB, GLUD1, RRAGB, CARF, ARHGEF5, SHTN1, GPRIN2, RNF32, ZC3H6, CDCA7L, FCGBP, NR1H4, PDS5A, IGFBP3, DNAH17, TTC23L, MBNL3, ATP6V0A1, GALNT3, IQCH, PAQR8, ARHGAP22, WDR88, MTUS2, FBXO15, PARN, NHS, MKLN1, OCA2, AGBL3, ZNF280B, STAG1, OLA1, CCDC30, METTL16, STK38, TERF2IP, MREG, SKIC3, TLN2, CFAP43, POLR3B, ZNHIT6, ARMH1, KDM5A, ASTN2, SLC5A8, PHC1, GIPC1, BLZF1, SLCO4C1, CHD9, METTL25, BEND7, GALNT18, AAGAB, MFHAS1, CNNM4, TYW1, ITGA2B, SLC38A1, CDH1, ZKSCAN7, SMAD2, LRIG3, EML5, SETD2, SKAP2, ESRP1, MPP7, PTGFR, NIT2, SPINT2, DDAH1, HOXC9, GALNT12, GKAP1, PPL, PHLDB2, PRKACB, RCBTB2, ZNRF3, TRIM45, TAB3, FIGNL2, ZMYM4, MFAP3L, ITFG1, ARHGAP5, MTA3, CENATAC, LAMA1, UGCG, ZBTB20, F2RL1, CHD6, ERVMER34-1, ZNF462, C6orf52, LRRC63, SLPI, UVSSA, H2BC15, STARD3NL, ENKUR, NUP214, AGAP1, ARHGEF37

Column: 41467_2026_77903_MOESM20_ESM.xlsx-Sheet1-Unnamed_8
Genes (1221): SF1, ACTA2, CENPI, ENO2, ZBTB7C, MFAP4, TAGLN, PTH1R, IQGAP1, FZD7, HAPLN3, HOXC10, ARHGEF6, ASPN, BTBD9, MAPK10, ROBO1, CFL2, GPR176, PPP2CB, MOB2, ADAMTS1, SERPING1, SNCG, CDH11, MEF2C, TLN1, MTMR7, C1orf198, BCAM, INHBA, NET1, PTGIR, TEAD3, EPHA2, PDS5B, ZNF331, NPY5R, CSGALNACT2, PAG1, GUCY1A1, ROR1, ADGRD1, ADRA1A, CD46, ADCY9, PDLIM5, GOLIM4, VWC2, HIP1, ZBTB46, DDX24, SELENOW, ARHGAP32, FBXO42, MCF2, SORBS3, LSAMP, CAV1, NTF3, NPAS1, TMEM131L, FERMT2, PDE1A, PRR16, ADAP2, PRICKLE2, SMOC2, RNF144A, AFAP1L2, CACNB2, PDCL3, DKK3, GLCCI1, RGL3, NPTN, LUC7L3, RAPH1, AEBP2, PNISR, DEK, ZC3H13, SEMA5A, IL6R, TSC22D1, TRPC1, ITGA10, MAGED2, DUSP8, SLC7A2, CD82, OSBPL6, PKD2, SPECC1, CBLB, DYNLT3, RIPOR3, ANTXR2, MAP7D3, SLC39A11, TMEM132C, CBX6, ETV5, RHOB, SEPTIN4, RASL11A, PLA2G4A, PUS7, CCDC3, ITM2C, RPS8, PPFIBP2, CBL, KANK2, ANO6, FILIP1L, APH1B, SLC75A1, IRAG1, PLAC9, UBE2I, EPS8, PDLIM2, MCTP2, DAPK3, TEDC1, MYO18B, JAM3, MYLK, CHD3, RAN, NOL4, ACYP2, TNRC6A, DGKD, PTPRK, FOXD2, FOXD1, ZNF660, ILK, MCM2, TMEM98, PAFAH1B1, LNPK, COL4A6, COL1A1, C12orf57, AUTS2, PRKG1, HES5, ABLIM2, PDGFA, ADGRB3, GLT8D2, CALM2, ZNF233, EBF2, VIM, MAGI2, IHO1, CAMK1, COL5A3, FBXO32, SLC38A2, LURAP1L, ARHGAP10, KCNMB1, MAP1B, CTNNA3, GABRR2, STRAP, CCDC141, SSBP2, NDRG2, GAB2, SMAP1, AGMO, PTGER1, ADRA1B, ID4, RRAS, DNAH11, ECM1, PPP1R12B, MTHFR, TMEM26, SYN3, SRSF3, FAM162B, MGLL, DLC1, TAF7, UBE2Q2, SPRED1, ARMCX3, SERPINH1, ODC1, KCNT2, SMG7, VSTM4, CSRP2, FKBP7, FIGN, ESD, ADRA2C, SRSF5, UBXN1, PAWR, CLIP3, GPRC5C, MEIS1, RASGEF1B, MICAL2, MYOM1, PCOLCE, CYTH3, GRIN2A, TUBA1C, MRTFB, GJA4, ZFP1, SEPTIN11, ID1, PALLD, GRID1, RPL5, PLTP, RNH1, SORBS2, BMPR1A, CYGB, MBOAT1, DOCK8, MARK1, RBFOX2, COL5A2, ARID5B, AFF2, MPG, KHDC1, COL25A1, AFF4, RPL10A, MIER1, TMEM100, GBP2, SLC2A4, NR2F2, ITGA4, TRPC3, PDLIM1, VASN, MDGA2, OMG, CLTCL1, NFATC4, XYLT1, DYNC1I1, AASS, RGS4, SRSF7, LGR6, SLCO3A1, TRIM36, NR4A2, COL6A1, RNF214, SEM1, LHFPL6, CLEC11A, TMEM71, SMARCD3, SERP2, PSMC3IP, TTC7B, TRMT112, MAP3K5, PTPRS, EBF1, ZFP36L1, SENP6, LTBP1, GUCY1B1, CNN1, PPP1R12A, ADIRF, DAAM2, WTIP, NT5C, ARHGAP1, ANGPT2, CHST8, JAK1, RGMA, ADGRA2, UTRN, ADAMTS5, GRID2, IFI27L2, FAS, CRY1, HTRA1, EYA4, VWA8, SOX13, GPR63, HOPX, ATP2B4, RIC1, PABIR1, FBLN1, POU6F2, SSPN, FOXP4, HRH2, ZBTB38, MYO3A, OPTN, ANGPT4, ATF4, GREM2, EIF5A2, AOPEP, CSRP1, SLC2A14, TSPYL2, SLC24A3, LIN7A, NKD1, HNRNPDL, LRRC4B, CNBP, GSTM5, CLDN1, TWIST1, C9orf153, ACTB, AK1, DHX36, IL1RAPL1, LINGO1, CACNA1H, SLC35F1, PELO, CAVIN3, CAMK2D, RCSD1, JUNB, RNF180, H3-3B, PARVA, FTH1, FAM181B, INPP5B, FSTL1, ABCC8, ADRA2A, HIF1A, PTPN9, SNAP25, FGF1, HMGCLL1, MYH11, GLIPR2, H1-10, KCNA5, CNNM2, RGL1, ZNF703, ADCY3, FBLN7, H2AC25, HDAC9, CDH8, PPARGC1B, SULT1E1, HOXD11, ADCY6, SMARCA1, FBXL22, PCDH18, NBEAL1, ARHGAP15, RBM39, MBNL1, PLEKHH3, TMEM38B, QTMAN, TTN, CLIP4, MYL9, SNX18, INF2, NMNAT2, ADAMTS2, RHOQ, CIRBP, KIAA0040, ATP10D, ACTN4, MSRB3, HSD11B1, MLH3, FADS2, MFGE8, ANKS1B, SORT1, TNS1, KLHL29, GUCY1A2, NFASC, PELI2, GJC1, LSM5, PACSIN2, KCNMA1, LPP, DNM1L, RASL12, HPSE2, C1QTNF1, MOB3B, PDE8B, PTEN, ENAH, RGS6, CSPG4, TGFBI, PCDH10, PDE8A, GABBR1, S1PR3, PDGFRB, LCA5, ITIH5, FBLIM1, TMEM47, CAVIN1, LRRC17, FSTL3, MSRB2, CAMK1D, CACNA1C, UBA2, NOTCH2, DACH1, PDE1B, KLF2, MYOZ1, HECTD4, PIK3R1, TM4SF1, LBH, CCN2, NUDT4, USP12, KCNB1, SH3PXD2A, EFR3A, HOXA10, NGFR, ECM2, SIPA1L1, ZFHX3, TPM2, DYNLL1, DLG2, NPR3, ALX1, DENND2B, FABP4, RGS7BP, RELL1, TRIP6, NCK2, PHLDA2, C3orf70, SEC24D, R3HDM2, DOCK11, FTO, RND3, IER5L, LAMC1, PCP4L1, SOBP, PARD3, DDR2, DORIP1, SLC35B3, AGTR1, YWHAQ, CMSS1, COL18A1, NALF1, TCF21, SLC2A3, TPM1, EIF3E, RPS6KA5, BCL9L, ROCK1, YAP1, ADISSP, CCR10, PDGFRL, F10, MKX, NLGN2, PRDM6, MYOM2, MXRA8, ASTN1, CCDC88A, HNRNPA1, CRISPLD2, TBC1D2B, NGF, WNK2, C7, SETBP1, APBA1, STEAP4, ETV1, RELT, GAREM1, LCLAT1, PRELP, LAPTM4A, SH3KBP1, TENT5A, THBS3, SMC5, MSI1, COL3A1, TPBG, HAAO, RASSF1, UGGT2, EFS, ITGA11, VASP, PDZRN4, UBE2E2, ABCA8, EDIL3, EDNRB, RASGRP2, PHF19, GPR161, CDH6, HSPB7, STMN3, FILIP1, PNMA1, MYO1D, FRZB, MRGPRF, PKIG, TTYH1, PSIP1, ANGPTL4, COLGALT2, TBX3, SSTR2, P2RY14, MGAT3, SAMD3, SRL, INAFM1, SLIT3, COL9A1, AOC3, SDK1, GARNL3, DDAH2, MAPT, NR3C1, SERTAD1, MAP1A, AKAP13, MPDZ, MYL6, ABCC9, BTG2, AKT3, STAT4, CEP126, SPARC, EEA1, KCNQ3, APOBEC3C, ARHGAP42, HNRNPH3, PLEKHO1, GNAI1, PGF, HYCC1, SSBP4, TRIM62, NRIP2, RTN2, CLEC18A, ANXA6, GRK5, PIP5K1B, DIPK1A, RAB23, MAML3, PLCB4, HOXD10, SYNPO2, PARM1, CRIM1, MAP1LC3A, C2CD2, PLD5, DST, APCDD1, JUND, PHF1, LIMD2, CYP7B1, SYNGAP1, RGS16, PRRX1, CFAP300, ZNF70, VMP1, KIF18A, MYADM, FAT3, JAG1, TGFB2, ACTN2, MT2A, KIRREL1, FHL2, STARD9, NCKAP5, RBM24, BTG1, ANO3, MICAL1, KLHL23, COL4A2, PLXDC1, TG, CALD1, BGN, KCNE4, ARHGEF7, SYT11, LGALSL, FRMD3, RGS5, HGF, ENOX1, SAE1, LAMA5, MEF2D, SNX31, KIF5C, THOC2, DACH2, SRSF10, AGAP1, KLHDC8B, GPM6B, CNGA1, NES, PTMA, RASAL2, UBR3, CHMP4C, LGI4, OAT, SCARA3, TRIQK, DGKH, RHBDF1, C1QTNF7, STXBP4, MYH9, TCEAL7, ATP1A2, STRN3, BDNF, RAMP1, LAMC3, COL9A3, CCDC107, SMURF1, CACHD1, MGST3, RTN4R, HAPLN2, NIBAN1, DTX3, EDNRA, DIAPH2, NECTIN1, P2RX1, RPL39L, PLN, EPC1, OAZ2, NR4A1, CYRIA, RNF152, CD99, CAV2, PRRT2, SLC20A2, KIF7, CACNA1A, MAPKAPK2, C11orf96, PDE5A, PJA2, PRKCB, PDLIM7, STAMBPL1, HES4, RNF17, SNRK, RAPGEF2, GRIP2, CCND2, CADPS, CPM, ARPC5, FBXO31, RASSF9, GABRG3, ANOS1, ARVCF, DCN, ADAMTS8, DRC12, SESN1, C1QTNF4, ZGRF1, DCTN2, FAT1, ELOVL4, PPP1R14A, FXYD1, AGO2, TNC, SIPA1L2, UBE2V2, SYNM, PNRC1, IER5, ATP1B2, MPRIP, RPS6KL1, PRKAR2B, HTR1F, RAB34, SBDS, IGFBP7, HMGN4, ITGB1, GLI2, DACT3, NPM1, RBMX, TUBA1A, EGR1, NFIX, HOXC9, SMIM10L2B, DGKG, TPPP3, LDB3, ITGA1, SCARF2, C1R, CAMK4, CLMN, DDX5, ALDH1L2, PXDN, ATP6V0A1, PLEKHG4, COX4I2, RTN1, COL4A5, RERG, PMEPA1, NEURL1B, CPS1, NR2F1, ARHGAP44, GPRIN3, ZFYVE16, MAP3K7CL, COL12A1, AP3S1, HEY2, PTN, ITGA7, PLCE1, SLA, FADS1, REEP1, ARLN, PGR, TIMP1, GNA12, CD276, GULP1, CD151, CAP2, HIGD1B, BNIP3L, RBMS3, CEBPB, CDKN1C, TRPC4, SOD3, C11orf58, ZNF609, RTL5, SMARCA5, KCNQ5, CRIP1, LGALS1, NPY1R, ADGRL3, LMO4, ACAN, DYRK3, PLEKHG2, PDZRN3, AGT, CAMKK2, GXYLT2, COL21A1, NAALAD2, COL14A1, NAALADL1, SPRY2, CHM, TTLL7, CD4, SEMA3C, EPHA3, ADRA2B, ECRG4, ZBTB16, PHLDB3, CD9, DGKB, ABI2, SRRM2, RUNX2, ATOH8, ANKRD10, GPC6, HS6ST3, CDK18, ARHGDIB, PPP3CC, RAB30, DES, NUPR1, HMGB2, ATP10A, NBPF10, VEZT, AFF3, NT5DC2, LAMA3, SPARCL1, NCS1, GAB3, LSM14A, GDF11, CYP4X1, ARHGEF17, FLNA, SYTL2, FOSB, CD163L1, SPRY4, WWP2, PTBP2, CPSF6, TPM4, GPR173, SV2C, FAM13C, TRA2B, NR4A3, ATP1B3, MYOCD, C1orf54, NOTCH3, CENPP, SERPINI1, ZEB2, AXIN2, GEM, SDC2, CRTC3, DLGAP1, LDOC1, SELENOM, ANO10, VGLL3, WNT6, ACTN1, RBPMS, EPHX1, AKAP6, IGFBP6, ANTXR1, NAA35, MAP2, CD248, RAB31, JPH2, INPP4B, MOXD1, INPP5A, AKNA, MAT2A, SOX5, AXL, IRGM, ATP2A2, MAP3K20, TMEM200A, SELENBP1, CCDC80, RABGAP1, SCMH1, SEMA4B, CLASP2, RBBP7, NHS, FZD1, RIPK1, LGI2, CPE, ANK2, MAMDC2, FADS3, H2AJ, CD44, PPFIA2, SYDE1, LZTS1, SLC6A9, SUSD5, PDE3A, GPCPD1, PTPRD, OTOGL, NCOA1, LMNA, XPO1, SHF, CSNK1E, ZNF638, MTHFD2, ADCY5, TMOD1, RSU1, HEPH, SH3BGRL, NRP1, LARGE1, CYBRD1, FOXS1, PICALM, PTPRG, TLCD5, C8orf88, CCDC91, PLEKHA2, ANXA5, PDGFC, TBC1D1, KATNAL1, SLC1A2, RARRES2, ACKR3, ARL3, EPN2, FJX1, EHD2, MGP, INVS, MCAM, DTNA, LTBP4, ZRANB2, NFATC1, TLE1, RUNX1T1, STAC, NLGN4X, HSPB6, TNS2, PRXL2C, HMGN2, COL6A2, ID3, ABHD2, DMPK, SFXN1, SPRY1, ARMCX2, EHBP1L1, FRY, LASP1, AEBP1, VCL, WFDC1, PPP2R5E, NBEA, RIPOR2, ZYX, SAMD11, CH25H, SLC38A11, REM1, TINAGL1, NAB2, NAF1, FER, ANO1, ISYNA1, PLS3, STARD4, GPR20, CCN4, CASQ2, TBL1X, CHRD, IGFBP2, MRTFA, JUN, ZDHHC14, VCP, LRP1, ROCK2, FHL3, RBPMS2, GLI3, TRAF5, CCDC102B, TNFAIP8, TSHR, CACNA2D1, SGIP1, PDLIM3, CDC42BPA, HIC1, SEPTIN7, MICU3, LASP1NB, HSPB8, CDK15, DSTN, NAP1L1, DSEL, PRMT2, NOL3, ACTG1, PAMR1, EPHB6, PPP1R12C, THSD7B, CNTN4, RRAD, SLC6A1, ATXN2, IER2, NRGN, SCN3A, POSTN, NTRK3, APBB2, PLCXD3, DLG4, LDLRAD3, FOXC2, NRARP, ECE1, ADAMTS9, UNC5C, FHL5, PLP2, LAMA2, MEOX2, SYT1, FRMD4A, CRTAP, SLC8A1, NEXN, TGFB3, MARVELD1, ATF3, PTMS, CDS2, LIX1L, FCHSD2, COXFA4L2, FHL1, GLYATL2, TWSG1, DMD, TWIST2, SIK3, AKAP12, SGCA, LRRTM3, ERCC1, VAMP2, PBX3, ASPA, CRYAB, NID1, ELAVL3, HEYL, NCAPH, DUSP4, TNFSF12, LMOD1, DSE, TBX2, ARID5A, KANK4, HSDL2, NF1, OSBPL9, NTRK2, HRC, PTP4A3, TRERF1, VIPR2, PKDCC, FNBP4, CEP85L, PTGER2, MED12L, CORO1C, CYB5R3, H4C3, NAV2, ABTB1, RCAN2, HNRNPR, GABRB2, SORBS1, CSMD1, FRMD6, FKBP10, ITGA3, C1QTNF2, TERF1, SPEG, CAMK2G, KCNJ8, EPB41L2, RYK, ANGPT1, FOS, ARHGAP17, REV3L, SMIM10, PLD1, COL5A1, EBF4, NAB1, ZFAND1, UPB1, B3GNT2, ADH1B, A4GALT, KITLG, DACT1, FAR1, ELN, KCNAB1, SRPX, COL1A2, KLHL42, ENTPD1, MYO1B, PHLDA1, IFT43, CPED1, TRPC6, DENND5B, WASF3, UNC13A, ADGRE5, B3GNT9, NRXN3, PARD6G, CDCA7L, TGFB1I1, BCAS3, RERGL, AHI1, NBL1, ESYT2, PLEKHA4, SBSPON, YWHAZ, NDN, RADIL, PLAGL1, PPM1L, MAPRE2
